Paper: PMC3010266
Source: Rummagene, which extracts columns of genes from supplementary tables. Genes are given as human symbols even where the study used another organism, and not in the table's order.

Column: v1.xml-Table_2-Gene; v1.xml-Table_3-Unnamed_0
Genes (8): SOD3, SOD1, PPARGC1B, PPARGC1A, XRCC1, GPX1, SOD2, GPX4
